Paper: PMC9886283 (part 184 of 238)
Gene lists read by software from the paper's tables and supplementary files (Rummagene). Names were converted to human gene symbols, whatever the organism studied; row order is not kept.

Column: Table1.XLSX-target_module_dn_symbol-Unnamed_141
Caption: Click here for additional data file
Genes (2471): A2M AAMP AARS1 ABCA2 ABCA5 ABCB6 ABCC2 ABCC3 ABCC9 ABCD2 ABCD3 ABCE1 ABCF2 ABCF3 ABCG4 ABHD10 ABHD6 ABL1 ABR ACACA ACAD10 ACADS ACADVL ACAP2 ACAT1 ACBD3 ACD ACIN1 ACLY ACOT8 ACOT9 ACSF2 ACSM3 ACTL6A ACTN4 ACTR6 ACYP1 ADA ADAM17 ADAMTSL3 ADCY2 ADCY3 ADGRB1 ADGRL2 ADI1 ADIPOQ ADIPOR2 ADK ADM ADO ADORA1 ADRM1 ADSL ADTRP AFDN AGAP1 AGFG2 AGGF1 AGO1 AGRN AHCTF1 AHCY AHI1 AIDA AIMP1 AIRIM AJAP1 AK1 AK2 AKAP10 AKAP5 AKAP6 AKAP7 AKAP9 AKR1A1 AKR1B1 AKR7A2 AKT1 AKT3 ALAS1 ALDH18A1 ALDH1L1 ALDH6A1 ALDH9A1 ALDOA ALG13 ALG5 ALKBH4 ALPK3 AMD1 AMFR AMT ANAPC13 ANAPC15 ANGPTL4 ANKLE2 ANKMY1 ANO2 ANO3 ANP32A ANP32B ANTKMT ANXA2 ANXA7 ANXA9 AOC2 AP1S1 AP2M1 AP3D1 AP4M1 AP5S1 APBB1IP APEH APEX1 APH1A APOL6 APPL1 APTX AQP4 AQP7 ARC AREL1 ARF1 ARF4 ARHGAP11A ARHGAP19 ARHGAP25 ARHGAP35 ARHGAP5 ARHGDIG ARHGEF2 ARID3A ARID4A ARIH2 ARK2N ARL3 ARL4A ARL6IP1 ARL6IP4 ARMH3 ARPC1A ARPC1B ARPC3 ARPC5 ARPC5L ARPP19 ARSD ART3 ART4 ASB6 ASCC1 ASCC3 ASF1A ASF1B ASIC2 ASMTL ASNS ASNSD1 ASPM ASPN ASS1 ATAT1 ATF1 ATF5 ATF6 ATG13 ATG2A ATG2B ATG3 ATIC ATMIN ATOSB ATOX1 ATP11B ATP13A1 ATP13A2 ATP1B1 ATP1B3 ATP2A2 ATP2B2 ATP2B3 ATP2C2 ATP5F1E ATP5MC1 ATP5MC2 ATP5ME ATP5PD ATP6AP2 ATP6V0B ATP6V0E1 ATP6V0E2 ATP6V1A ATP6V1D ATP7A ATR ATRNL1 ATXN2 AUNIP AURKA AVL9 AVPR1A AZGP1 B2M B3GALT2 B3GAT1 B4GALT1 B4GAT1 BACE1 BAHD1 BANF1 BARD1 BASP1 BATF3 BAZ1A BCAN BCAP31 BCAR3 BCHE BCKDK BCL2L11 BCL7B BCLAF1 BCS1L BDH2 BEND5 BEST1 BET1 BEX3 BEX4 BICDL1 BID BIN3 BIRC5 BLMH BLVRA BMS1 BNIP3L BOP1 BRD3 BRD7 BRD8 BRMS1 BSN BST1 BST2 BTBD1 BUB1 BUB1B BUB3 BUD23 BUD31 C11orf24 C1orf50 C21orf91 C2CD5 C3 C3AR1 C4BPB C5 C5orf22 C6orf62 C8orf33 CA2 CA6 CA8 CAB39 CAB39L CABIN1 CACNA1C CACNA1H CACNG4 CALB1 CALCOCO1 CALCOCO2 CALU CAMK1D CAMK1G CAMP CAMSAP2 CAP1 CAPN1 CAPN2 CAPNS1 CAPRIN2 CAPZA1 CAPZB CASC3 CASD1 CASK CASP1 CASP8 CASQ2 CASS4 CAST CAV1 CBFA2T3 CBFB CBLC CBX1 CBX3 CBX7 CCDC28B CCDC47 CCDC86 CCIN CCN1 CCN2 CCNA2 CCNB1IP1 CCNB2 CCND3 CCNE1 CCNF CCNI CCNJ CCNJL CCT3 CCT4 CCT5 CCT6A CCT7 CD151 CD1A CD1C CD200 CD22 CD28 CD320 CD34 CD3G CD55 CD58 CD63 CD81 CD8A CD9 CDADC1 CDC123 CDC20 CDC23 CDC25A CDC25B CDC25C CDC42 CDC42EP1 CDC42EP4 CDC6 CDC7 CDCA8 CDH2 CDH4 CDIP1 CDK1 CDK10 CDK14 CDK19 CDK3 CDK4 CDK5R2 CDK8 CDKL3 CDKN2A CDKN2C CDKN3 CDO1 CDON CDYL CEBPB CELSR1 CEMIP2 CENPA CENPM CENPN CEP112 CEP162 CEP164 CEP170 CEP350 CEP83 CES2 CETN2 CFAP20 CFAP44 CFAP74 CFD CHAF1A CHCHD2 CHD7 CHEK2 CHERP CHIC2 CHKA CHMP2A CHORDC1 CHPT1 CHRDL1 CHRNA10 CHST3 CHSY1 CHUK CIAO3 CIB1 CIC CINP CKAP2 CKS1B CKS2 CLCA2 CLCN3 CLDN11 CLDN7 CLDND1 CLEC3B CLIC1 CLIC3 CLIC4 CLIC5 CLSTN1 CLTC CLUH CMA1 CMC2 CMPK1 CMTR1 CNDP2 CNIH1 CNN2 CNN3 CNOT7 CNPPD1 CNPY2 CNTLN CNTNAP1 COA1 COA3 COASY COBLL1 COG4 COG7 COL16A1 COL8A2 COMMD10 COPB1 COPB2 COPG1 COPS6 COPS7A COPS7B COPZ1 COQ2 COQ3 COQ7 CORO1A COX15 COX17 COX6C COX7A2 COX8A CPED1 CPM CPNE1 CPNE7 CPSF4 CRBN CREB3L2 CREBL2 CRHR1 CRKL CRLF3 CRYAB CRYBG2 CSE1L CSF2RB CSF3R CSK CSNK1G1 CSNK2A1 CSRNP2 CSRNP3 CSRP1 CSRP2 CTBP1 CTBS CTDNEP1 CTDSP1 CTIF CTNND1 CTSC CTSH CTSS CTSV CUEDC2 CUL2 CX3CL1 CXCL12 CXCR6 CYB5R2 CYBA CYBB CYC1 CYCS CYP19A1 CYP20A1 CYP27A1 CYP2C9 CYP4B1 CYP51A1 CYRIB CYTH1 CYTH2 CYTIP DAG1 DAPK2 DAZAP1 DBF4 DBF4B DBI DCAF10 DCAF11 DCAF6 DCAF8 DCHS1 DCLK2 DCLRE1A DCPS DCTN1 DCTN6 DCUN1D4 DCXR DDB2 DDHD2 DDR2 DDX31 DDX41 DDX54 DEAF1 DECR1 DEFB1 DELE1 DENND1B DENND2B DENND5B DENND6B DENR DEPDC5 DEPTOR DFFA DGCR8 DGKI DGKQ DHCR24 DHFR DHRS11 DHX15 DHX34 DHX35 DIMT1 DIP2A DIPK1A DIPK2B DIRAS3 DIS3 DKK3 DLD DLG2 DLGAP1 DMAC2L DMPK DNAAF2 DNAI4 DNAJA2 DNAJB2 DNAJC11 DNAJC13 DNAJC17 DNAJC28 DNAJC3 DNAJC7 DNAJC8 DNAJC9 DNM1L DNMT1 DNMT3A DOC2A DOCK4 DOCK9 DOHH DOK3 DOLK DONSON DPF3 DPP6 DRAM1 DRC11 DRC3 DSE DSG3 DSP DSTN DTYMK DUOX1 DUSP1 DUSP11 DUSP14 DUSP3 DUSP6 DYNC1I2 DYNC2LI1 DYNLL1 DYNLRB1 DYRK1A E2F3 E2F8 EBF2 EBLN2 EBNA1BP2 EBP ECHS1 ECI2 ECPAS ECT2 EDC4 EDF1 EDNRA EDNRB EEA1 EEF1A1 EEF1AKMT3 EEF2 EEIG1 EFCAB11 EFCAB14 EFHC1 EFNA4 EFNB1 EGFL6 EIF2AK2 EIF2D EIF3E EIF3G EIF3I EIF3M EIF4A1 EIF4A3 EIF4B EIF4EBP1 EIF5 ELAVL1 ELAVL4 ELF1 ELK1 ELK4 ELMO1 ELMO2 ELOA ELOC ELOVL1 ELOVL6 ELP5 EMC1 EMC3 EMC8 EML3 EMP2 EMP3 ENTREP1 ENTREP2 ENTREP3 EOGT EP300 EPB41L1 EPB41L4A EPB41L5 EPHB1 EPHB2 EPHB6 EPHX2 ERAL1 ERAP1 ERBB2 ERBB4 ERCC8 ERGIC2 ERGIC3 ERLIN1 ERMAP ERN1 ERO1A ERO1B ESPL1 ESRP1 ETFB ETNK1 ETS1 ETV6 ETV7 EXOC2 EXOSC2 EXOSC7 EXOSC9 EXT1 EZH1 EZH2 EZR F2RL1 FAAP100 FABP4 FABP5 FADD FADS1 FAM162A FAM168B FAM174C FAM193A FAM234B FAM50A FAN1 FASTK FBL FBLN1 FBLN2 FBXL15 FBXO21 FBXO3 FBXO40 FBXO7 FCGR2B FCN3 FDPS FERMT1 FERMT2 FERRY3 FEZF2 FFAR3 FGD1 FGD2 FGF12 FGFR2 FH FHL2 FIBP FIRRM FIS1 FKBP1A FKBP2 FKBP4 FKBP5 FKBP9 FKTN FLCN FLVCR2 FMNL1 FMR1 FNDC4 FOSL1 FOXA2 FOXM1 FOXRED2 FUBP1 FUS FUT9 FXR2 FXYD5 FXYD6 FXYD7 FZD5 G3BP1 GAB1 GABPA GABPB1 GABRA1 GABRA5 GABRD GABRG3 GABRP GADD45GIP1 GAL3ST1 GALE GALNS GALNT6 GAMT GAP43 GAPVD1 GASK1B GATAD2A GATD3 GBX2 GCDH GCFC2 GCLC GDAP1L1 GDF15 GDI2 GEMIN2 GEMIN4 GEMIN6 GET1 GFAP GFPT1 GFUS GIMAP4 GINS1 GINS2 GJA1 GJA5 GJC1 GK3 GLA GLB1L2 GLDC GLG1 GLI3 GLOD4 GLRX GLRX3 GLYR1 GMDS GMFB GMPPA GNB2 GNE GNG10 GNG12 GNG3 GNG5 GNPAT GNPDA1 GOLGA3 GOLGA4 GOLIM4 GOLT1B GPAA1 GPATCH2L GPATCH3 GPC5 GPD1L GPI GPLD1 GPM6A GPR135 GPR137 GPR137B GPR161 GPR22 GPR3 GPR37 GPR39 GPR4 GPR63 GPRASP3 GRAMD1C GRAMD4 GRAP GRB7 GRHPR GRIK2 GRK4 GRPEL1 GSDMB GSDMD GSK3B GSN GSS GSTA3 GTF2E1 GTF2H4 GTF3A GTF3C4 GTPBP1 GTPBP4 GTSE1 GUCY1B1 GZMA H1-10 H2BC21 HACD2 HACD3 HADH HAGH HAND2 HAS1 HAUS4 HAUS5 HAX1 HDAC1 HDAC2 HDAC3 HDGF HEATR6 HECA HEXB HGSNAT HIF1A HIP1 HIPK1 HIPK2 HJURP HK1 HLA-DQA1 HLA-E HLF HLTF HLX HMG20A HMG20B HMGB1 HMGB2 HMGN2 HMGN3 HMGN4 HMMR HMOX2 HNRNPA1 HNRNPA2B1 HNRNPA3 HNRNPAB HNRNPF HNRNPH1 HNRNPM HNRNPR HOMER1 HOMER3 HOOK2 HOXA1 HOXA10 HOXC11 HOXC13 HOXC4 HOXC6 HOXC8 HOXD11 HPCA HPRT1 HPS4 HPSE HPSE2 HRK HS1BP3 HS3ST3A1 HSD11B2 HSD17B11 HSD17B3 HSD17B4 HSDL2 HSF2 HSPA1L HSPA9 HSPB1 HSPB3 HSPB6 HSPBAP1 HSPBP1 HSPG2 HTRA1 IARS2 IBTK ICAM5 ICMT ID3 IDH1 IDH3A IDH3B IDI1 IER3 IER5 IFI16 IFIH1 IFNAR1 IFNGR2 IFRD2 IFT22 IFT38 IGF1R IGF2R IGFBP4 IGFBP6 IGFBP7 IGSF1 IK IKZF3 IL15RA IL1R2 IL2RA IL32 IL7 ILK ILRUN IMP3 IMPA2 IMPDH1 IMPDH2 INCENP INF2 INPP1 INPP5A INPP5B INPP5K INTS1 INTS13 INTS5 IPO13 IPO5 IPO7 IPO9 IQCE IQGAP1 IQGAP2 IQSEC2 IRF1 IRF5 ISYNA1 ITFG1 ITGAE ITGB1 ITGB1BP1 ITGB3BP ITGB5 ITGB8 ITIH2 ITPKC ITPR2 IVD JADE1 JADE3 JAG1 JAK1 JAK2 JAK3 JARID2 JMJD4 JOSD1 JPH2 JPT1 JUN KANK1 KARS1 KAT2A KAT5 KAT6B KATNB1 KAZN KBTBD4 KCNA1 KCNA5 KCNAB1 KCNAB2 KCNAB3 KCNG1 KCNH6 KCNJ10 KCNJ3 KCNK1 KCNK15 KCNMB4 KCNN1 KCNQ2 KCNV1 KCTD13 KCTD2 KCTD5 KDELR2 KDELR3 KDM3A KDM7A KDSR KHDRBS2 KHDRBS3 KHSRP KIAA0319 KIAA0513 KIF15 KIF1A KIF20A KITLG KLC1 KLF12 KLF7 KLF8 KLHL21 KLHL3 KLHL4 KLHL7 KLK6 KLRB1 KMO KMT2B KMT5B KPNA2 KRT10 KRT18 KRT31 KRT37 LAMP3 LAMP5 LAMTOR3 LAPTM4A LARP1 LARS1 LBR LCMT2 LDB1 LDHA LFNG LGALS2 LGALS3BP LGALS9 LIG1 LILRB2 LIMA1 LIN7A LINS1 LMBRD1 LMNB1 LMNB2 LMO1 LMO4 LOXL2 LPGAT1 LRP10 LRP12 LRP4 LRPAP1 LRRC20 LRRC32 LRRC40 LRRC49 LRRC59 LRRC8E LRRFIP1 LRRFIP2 LRRN2 LRRTM4 LSG1 LSM14B LSM2 LSM4 LSS LTA4H LTBP1 LTBP2 LTBP3 LYPLA1 LYRM1 MACIR MAD2L1 MAD2L1BP MADCAM1 MADD MAEA MAG MAGED1 MAGEH1 MAK MAK16 MAN2B1 MAOA MAP2 MAP2K7 MAP4 MAP9 MAPK7 MAPKAPK3 MAPRE3 MARCKS MARCKSL1 MARK2 MAST4 MAT2A MAT2B MATCAP2 MATR3 MAU2 MB MBD1 MBOAT7 MBTPS1 MC4R MCCC2 MCF2L MCM3 MCM4 MCM5 MCM7 MCMBP MCOLN3 MCTP2 MCTS1 MCUB MCUR1 MDH1 MEA1 MEAF6 MECP2 MED1 MED14 MED17 MED18 MED22 MED24 MED25 MEF2D MEGF6 MEIS2 MELK MEPCE MEST METRN METTL13 METTL16 METTL17 METTL18 METTL5 MEX3C MFAP3 MFAP5 MFHAS1 MFSD1 MGA MGAT4A MGMT MGP MGRN1 MGST2 MGST3 MIA2 MIIP MINDY2 MINDY3 MINK1 MISP MKRN2 MLEC MLF1 MLLT10 MLPH MLST8 MLX MLXIP MMD MMP14 MMP19 MMP2 MMP24 MMP28 MMRN2 MOCS1 MORC4 MPPED1 MPZL1 MRAS MRC2 MRM3 MRPL11 MRPL12 MRPL15 MRPL17 MRPL19 MRPL20 MRPL23 MRPL3 MRPL40 MRPL42 MRPL46 MRPL48 MRPL58 MRPL9 MRPS16 MRPS2 MRPS28 MRPS7 MRTFA MS4A2 MSL2 MSMO1 MSN MST1 MT1X MTA1 MTERF4 MTFR1 MTG1 MTMR1 MTMR14 MTOR MTRF1 MVK MXD3 MYBPC1 MYCBP MYCL MYCT1 MYG1 MYH10 MYH7B MYL12B MYO1B MYO7A MYOC MYOM1 MYOT MZT2A N4BP3 NAA50 NABP1 NAP1L1 NARS1 NAT10 NBN NCAM2 NCBP2 NCF2 NCK2 NCOR2 NDC80 NDE1 NDFIP1 NDP NDST3 NDUFA1 NDUFA10 NDUFA3 NDUFA9 NDUFAF3 NDUFB3 NDUFS4 NDUFS8 NEBL NECAB3 NEDD4 NEDD4L NEK2 NEK3 NEMF NEMP1 NENF NEO1 NEUROD2 NFE2L1 NFKBIA NFKBIE NFKBIL1 NGF NHERF2 NHLH1 NHP2 NID1 NIF3L1 NIPA2 NIPSNAP1 NIPSNAP2 NIPSNAP3B NISCH NKAIN1 NKTR NLGN1 NLGN4Y NME4 NMRK1 NNT NOAZFP NOC2L NOL12 NOL6 NOL9 NONO NOP16 NOP53 NOP56 NOTCH2 NOVA2 NPAS2 NPC2 NPDC1 NPL NPM1 NPY NQO2 NR0B2 NR1D2 NR2F1 NR3C1 NR4A3 NR5A2 NR6A1 NRAS NRBF2 NRCAM NRDE2 NREP NRG2 NRL NRN1 NRP2 NRXN1 NSDHL NSG1 NSMF NSUN5 NT5DC2 NTAN1 NTHL1 NTSR2 NUCB2 NUDCD3 NUDT1 NUDT15 NUDT18 NUP133 NUP155 NUP188 NUP205 NUP43 NUP58 NUP62 NUP85 NUP88 NUP93 NUP98 NUSAP1 NVL NXN NXPH3 NYNRIN OARD1 OAZ1 OGFOD1 OGG1 OLA1 OMG OPCML OR10H3 OR12D2 ORC6 OSBPL10 OSGIN1 OSGIN2 OSTM1 OTUD4 OVOL1 OVOL2 OXA1L OXSM OXSR1 OXTR P2RX4 P2RX5 P4HB PA2G4 PACSIN2 PADI2 PAFAH1B3 PAFAH2 PAIP1 PAK1IP1 PAK4 PALM PAPOLA PAPSS2 PARD6A PARG PARP11 PARP4 PARP6 PATJ PAX3 PAXIP1 PBK PBRM1 PBX1 PCBD1 PCCB PCDH17 PCDH8 PCK1 PCLO PCM1 PCMT1 PCNA PCNP PCNX2 PCSK2 PCYT1A PCYT1B PDCD1LG2 PDCD2 PDCD5 PDCD6IP PDE1B PDE2A PDE7B PDGFA PDGFB PDGFC PDGFRA PDGFRB PDIA3 PDIA4 PDIA5 PDIA6 PDK2 PDLIM7 PDPR PDS5A PDSS2 PDZD7 PDZK1IP1 PEBP1 PEG10 PELI1 PER3 PEX10 PEX11B PEX6 PFAS PFDN2 PFDN4 PFDN5 PFKFB4 PFN1 PGAM1 PGGHG PGLS PGM1 PGPEP1 PGRMC1 PGS1 PHACTR4 PHF20 PHKG2 PHLDA3 PHLDB1 PHLPP2 PHYH PIAS4 PIEZO1 PIGF PIGH PIGK PIGL PIGR PIK3C2A PIK3C2G PIK3CA PIK3CG PIK3R4 PIN1 PIP4K2A PIP4K2B PIP5K1B PIPOX PKN2 PLA2G15 PLA2G4A PLA2G4C PLA2G5 PLA2G7 PLA2R1 PLAAT4 PLAU PLBD1 PLCG1 PLCL1 PLEKHF2 PLEKHG3 PLEKHM1 PLEKHM2 PLEKHO1 PLEKHO2 PLK1 PLK2 PLLP PLOD1 PLOD3 PLPP2 PLSCR1 PLVAP PMF1 PMPCA PMVK PNMA1 PNO1 PNPLA3 PNRC1 POGK POLA2 POLD1 POLD2 POLE2 POLE3 POLR1E POLR2C POLR2D POLR2G POLR2I POLR2L POLR3K PON2 POP4 POP5 POPDC2 POU3F3 PPA2 PPARA PPCS PPIA PPID PPIH PPM1F PPP1CA PPP1R2 PPP1R8 PPP2R1A PPP2R2A PPP2R5E PPP3CA PPP4C PPP4R2 PPP6C PPP6R2 PPRC1 PRAF2 PRAMEF10 PRC1 PRCP PRDM1 PRDX1 PRDX4 PRDX6 PREB PRKAA2 PRKAB1 PRKACA PRKACB PRKCG PRKG1 PRKX PRLR PRMT1 PRMT3 PROCR PROM1 PRORP PRPF39 PRPF4 PRPF6 PRRG2 PRRX1 PRSS53 PRUNE2 PSD4 PSEN2 PSIP1 PSMA3 PSMA4 PSMA7 PSMB10 PSMB3 PSMB5 PSMB7 PSMB8 PSMB9 PSMC3IP PSMD10 PSMD11 PSMD3 PSMD8 PSMD9 PSME1 PSME3IP1 PSMG1 PSMG2 PSORS1C2 PTBP1 PTDSS1 PTER PTGIR PTH1R PTK7 PTN PTP4A2 PTPN1 PTPN12 PTPN2 PTPN21 PTPN22 PTPN4 PTPRA PTPRT PTTG1IP PUM1 PURA PWP1 PWP2 PXDN PXMP2 PXN PYGB PYGO1 QDPR R3HDM1 RAB11A RAB11FIP5 RAB1B RAB3GAP2 RAB4B RAB5A RAB6B RABGAP1L RACK1 RAD21 RAD23A RAF1 RALGPS1 RAN RANBP6 RAP2C RARB RARRES2 RASA1 RASA4 RASAL1 RASIP1 RASSF8 RB1 RBBP7 RBFOX1 RBM14 RBM28 RBM34 RBM39 RBM42 RBM6 RBPJ RBPMS RBX1 RCAN1 RCN1 RCN2 RCOR3 RDH11 RDH14 RECQL5 REEP1 REEP2 REEP5 REL RELB RENBP RER1 RESF1 RFC3 RFC4 RFNG RFPL2 RFX3 RGL2 RGN RHBDL1 RHEB RHOA RHOBTB2 RHOT1 RIC3 RIDA RIF1 RIMBP2 RIMS3 RIPK2 RIT1 RITA1 RLF RMI1 RNASE6 RNASEH2A RNASEL RND2 RNF10 RNF111 RNF122 RNF125 RNF139 RNF141 RNF220 RNF31 RNF41 RNFT2 RNH1 RNPS1 ROBO1 RP2 RPA1 RPH3AL RPIA RPL11 RPL13A RPL14 RPL18 RPL22 RPL24 RPL27 RPL27A RPL28 RPL29 RPL3 RPL30 RPL32 RPL34 RPL35 RPL36 RPL36AL RPL37A RPL41 RPL7A RPLP0 RPLP1 RPP30 RPP40 RPRD2 RPS12 RPS13 RPS14 RPS15A RPS19 RPS2 RPS24 RPS25 RPS4X RPS4Y1 RPS6 RPS6KA5 RPS6KA6 RPS6KB1 RPSA RRAGA RRAGC RRP15 RRP1B RSPH14 RSRC2 RTCB RTL8C RTN2 RTRAF RUNX2 RUVBL2 RYR1 RYR2 S100A13 S100A8 S100B S1PR1 SAC3D1 SACM1L SAMD4A SAMD4B SAMM50 SAMSN1 SAR1A SART3 SAV1 SAYSD1 SBF1 SCAMP2 SCAND1 SCARB1 SCARF1 SCCPDH SCD SCML1 SCML2 SCN4A SCN7A SCNM1 SCP2 SCPEP1 SCRN3 SDC1 SDC3 SDC4 SDHAF1 SDHAF3 SEC13 SEC14L5 SEC23A SEC31A SEC31B SEC61A1 SEC61B SEH1L SEL1L SELENBP1 SELENOW SENP7 SEPHS2 SERP1 SERPINB6 SERPINE1 SERPINE2 SERPINF1 SERPING1 SERPINH1 SESN1 SET SETD1A SETDB1 SF3A2 SF3B2 SF3B3 SF3B4 SFN SFPQ SFXN1 SFXN3 SGK1 SGPL1 SGSM3 SH2B3 SH2D3A SH3BGRL SH3BGRL3 SH3BP1 SH3BP2 SH3GLB2 SH3TC2 SHB SHCBP1 SHLD2 SHMT2 SHOC2 SHQ1 SIAH1 SIAH2 SIDT2 SIL1 SINHCAF SIPA1L1 SIRPA SIRT2 SIRT4 SIRT6 SKIC2 SKIC3 SKIC8 SKP2 SLA SLAMF8 SLC11A1 SLC12A2 SLC14A1 SLC15A3 SLC16A1 SLC16A10 SLC16A4 SLC17A5 SLC17A9 SLC1A5 SLC1A6 SLC22A3 SLC22A4 SLC25A1 SLC25A10 SLC25A11 SLC25A15 SLC25A24 SLC25A32 SLC25A37 SLC25A6 SLC28A3 SLC2A1 SLC2A10 SLC2A5 SLC2A9 SLC30A1 SLC30A9 SLC34A2 SLC35B1 SLC37A1 SLC37A4 SLC38A12 SLC39A14 SLC3A2 SLC48A1 SLC49A3 SLC6A12 SLC6A2 SLC6A9 SLC7A1 SLC7A4 SLC7A5 SLC8A1 SLC8A2 SLC9A6 SLC9A7 SLCO1A2 SLFN12 SLIT1 SLITRK5 SLK SMAD2 SMAD5 SMAGP SMARCA1 SMARCA5 SMARCD2 SMC4 SMCO4 SMG5 SMPX SMS SMTN SMU1 SMYD5 SNAI2 SNAPC1 SNAPC4 SNCAIP SNED1 SNF8 SNRNP25 SNRPA1 SNRPB2 SNRPE SNRPF SNU13 SNW1 SNX11 SNX13 SNX17 SNX2 SNX3 SNX6 SOD1 SOD3 SORBS2 SOSTDC1 SOX13 SOX2 SOX4 SP3 SPAG5 SPAG9 SPATA20 SPATA7 SPATS2L SPCS1 SPDEF SPDL1 SPG21 SPHK1 SPI1 SPIDR SPON2 SPRY1 SPRYD7 SPSB1 SPSB3 SPTBN5 SQSTM1 SREBF1 SRGAP3 SRM SRP54 SRPRB SRPX SRR SRRM1 SRRT SRSF10 SRSF3 SRSF5 SRSF7 SSB SSBP1 SSBP3 SSNA1 SSR1 SSR2 SSR3 SSRP1 ST3GAL1 STEAP3 STEAP4 STIL STK17A STK25 STK3 STMN1 STON1 STRADA STRN4 STUB1 STX4 STXBP5L SUPT16H SUPV3L1 SUSD4 SUV39H1 SUZ12 SYN1 SYNCRIP SYNGR1 SYP SYPL1 SYT5 SZT2 TACC3 TAF1A TAF1B TAF1C TAF2 TAF4B TAF5 TAF7 TAF9 TALDO1 TANC2 TARS1 TASL TATDN2 TAX1BP3 TBC1D12 TBC1D16 TBC1D17 TBC1D2 TBC1D22A TBC1D4 TBCC TBCE TBKBP1 TBL1X TBL2 TBP TBR1 TBX19 TBX5 TBX6 TCERG1 TCF7L1 TCIRG1 TCN1 TCTN3 TDG TDP1 TDP2 TDRKH TECPR2 TECR TEDC2 TEKT2 TEP1 TERF2 TES TEX10 TEX264 TFB2M TFDP1 TFE3 TFPI2 TFPT TGFB2 TGFB3 TGFBI TGFBRAP1 THOC6 THOC7 THRA THTPA THUMPD1 THUMPD2 THY1 THYN1 TIA1 TIAM1 TIMELESS TIMM13 TIMM17A TIMM50 TIMM8A TIMM9 TIPIN TJP1 TKT TLE1 TLE3 TLE5 TM9SF3 TM9SF4 TMA16 TMBIM6 TMCC1 TMCC2 TMCO1 TMED2 TMED3 TMEFF1 TMEM109 TMEM11 TMEM144 TMEM147 TMEM158 TMEM164 TMEM168 TMEM184B TMEM222 TMEM223 TMEM242 TMEM243 TMEM267 TMEM33 TMEM35A TMEM39A TMEM40 TMEM47 TMEM50A TMOD2 TMPO TMPRSS2 TMUB2 TMX1 TNFRSF10B TNFRSF11A TNFRSF21 TNIP1 TNK1 TNKS TNNI3 TNNI3K TNS3 TOMM20 TOMM22 TOMM70 TOP2A TOP2B TOP3A TP53 TP53AIP1 TP53BP1 TP53I11 TP73 TPBG TPCN1 TPM1 TPM2 TPO TPRKB TPT1 TPX2 TRAF4 TRAK1 TRAK2 TRAP1 TRAPPC10 TRAPPC12 TRAPPC2L TRAPPC3 TRAPPC9 TREM2 TRIB3 TRIM2 TRIM26 TRIM28 TRIM33 TRIM46 TRIP10 TRIP12 TRIP6 TRMT112 TRMT61A TRMT61B TRPC4 TRPC6 TRPM1 TRPM4 TRPV2 TSC22D2 TSEN2 TSEN34 TSKS TSPAN13 TSPAN3 TSPAN31 TSPAN4 TSPAN6 TSPAN8 TSR1 TST TTLL12 TTLL5 TTLL7 TUBA1B TUBB TUBGCP3 TUBGCP5 TUT1 TWF1 TWF2 TXNL4A TXNRD1 TXNRD3 TYK2 TYMP TYMS U2SURP UAP1 UBA3 UBA52 UBE2A UBE2B UBE2C UBE2L3 UBE2L6 UBE2N UBE2Q1 UBE2S UBE2V2 UBE3C UBFD1 UBL5 UBP1 UBR7 UCK2 UCN UCP3 UFSP2 UGGT1 ULK1 UMPS UNG UPF3A UPF3B UPK1A UPP1 UQCC1 UQCR10 UQCRC1 UROS USF2 USP1 USP14 USP16 USP18 USP19 USP20 USP21 USP22 USP25 USP27X USP32 USP6NL USP7 USP8 UTP18 UTP3 UTP6 UXS1 UXT VAMP1 VAMP3 VAMP5 VAMP8 VAPB VASP VBP1 VCP VDAC1 VDAC2 VDAC3 VEZF1 VGLL4 VHL VIM VPS13B VPS28 VPS4B VRK1 WAC WASHC5 WASL WBP4 WDR12 WDR13 WDR43 WDR45B WDR47 WDR70 WDR74 WDTC1 WFS1 WHR1 WIPF1 WNK1 WNT5A WNT6 WNT7A WRAP53 WWC3 WWOX WWP1 XBP1 XCL1 XPO1 XPO6 XPOT XRCC6 XYLT2 YARS1 YES1 YKT6 YME1L1 YPEL1 YTHDF2 YWHAB ZBED8 ZBTB11 ZBTB17 ZBTB24 ZBTB38 ZBTB6 ZC2HC1A ZC3H11A ZC3H14 ZC4H2 ZCCHC8 ZDHHC7 ZER1 ZFAND5 ZFAND6 ZFHX4 ZFP2 ZFR2 ZHX3 ZKSCAN3 ZKSCAN8 ZNF132 ZNF143 ZNF146 ZNF154 ZNF16 ZNF212 ZNF219 ZNF226 ZNF235 ZNF264 ZNF276 ZNF277 ZNF280B ZNF32 ZNF335 ZNF33B ZNF343 ZNF350 ZNF384 ZNF385D ZNF395 ZNF415 ZNF423 ZNF440 ZNF442 ZNF444 ZNF529 ZNF557 ZNF574 ZNF576 ZNF614 ZNF629 ZNF654 ZNF74 ZNHIT3 ZSCAN32 ZSWIM8 ZWILCH
